Gene lists read by software from the paper's tables and supplementary files (Rummagene). Names were converted to human gene symbols, whatever the organism studied; row order is not kept.

Genes (6): CRH, CRHBP, CRHR1, CRHR2, FKBP5, NR3C1
Column: v1.xml-Table_1-HPA_axis

Genes (6): ADRA2C, ADRB1, ADRB2, COMT, DBH, NPY
Column: v1.xml-Table_1-Locus_coeruleus_noradrenergic_system

Genes (6): BDNF, CREB1, DRD2, GRP, OPRM1, STMN1
Column: v1.xml-Table_1-Limbic-frontal_neuro-circuitry_of_fear

Paper: PMC2749314
